Source: Rummagene, which extracts columns of genes from supplementary tables. Genes are given as human symbols even where the study used another organism, and not in the table's order.

Genes (435): PITPNA, PADI2, HECW1, LONP1, PKN1, TUBG1, STK39, EEA1, GSTP1, HADH, DBT, CAND2, EDARADD, BAG3, HSPB8, DCAKD, RAB4B, FRYL, VPS4A, SEC31A, WASHC4, LCP1, PPP2R5D, CHL1, ACACA, VCL, UBXN6, PDE1A, B3GAT3, AP3B1, PLGRKT, FKBP4, UBE4A, ARRB1, FLNA, ESYT2, DECR2, ANXA2, CCDC93, ALDH5A1, PLCD3, SNX6, ANXA1, PYGB, CPT1A, SNX2, LIPE, NDUFB7, COASY, EPB41, TNC, USP9X, KANK2, USP14, PBXIP1, CRYAB, ACOT13, NT5C1B, STX4, NUDCD2, SESTD1, AARS1, FABP7, INF2, AHSA1, ATL2, RAB13, EIF3C, NPEPPS, TBCB, PRKRA, ARHGAP1, C3, RANGAP1, ARHGEF7, CYRIA, HSP90B1, PC, GAPVD1, GPSM1, NDUFA12, FAM241B, GGA3, SKIC2, NHERF2, CCDC22, SGCD, OLA1, THEM6, PLXNA2, WDR1, TARS3, LRRC47, HTT, LRSAM1, HIBCH, TFAM, MTSS2, PPIL1, CYB5R1, DOCK2, PLEKHA1, LGALS8, ARHGAP35, PEBP1, RIN1, RAB5B, VTA1, CD9, SH3GLB2, HSDL2, NCKAP1L, GUK1, CPNE6, PHYHIP, FH, QDPR, LIMA1, PRKCB, CSRP1, UBL4A, CAPN1, PDXP, FGB, CDC42EP4, TUBG2, BLVRB, DGLUCY, NSFL1C, ACOT7, DARS1, PLCG1, SEC14L2, ANKRD24, IDH2, OXCT1, TSC22D4, SHMT2, FGF2, TPP1, ALDH6A1, AHNAK, ANKFY1, ALDH1L1, FASN, KIAA0513, FABP3, CDK5RAP3, UBE2M, PARK7, SNX5, RAB3GAP1, RAP2C, TMEM126A, CRAT, RAB21, BAG6, AQP1, HSPA1B, AKAP12, IPO7, ESYT1, C1QC, PCDH1, MAPRE1, SLC25A6, AHCY, VPS53, ACP1, MAPRE2, GLOD4, MPO, KIF21A, UBE3C, EIF2S1, TCP11L1, DSP, GSTM3, DYNLRB2, TSC2, MAP2K2, CMPK1, ACTB, LRPPRC, MYO1E, TBK1, EPX, SCRN1, CA1, ATXN10, SNTB1, HSPB1, CYBRD1, GOT1, PLCD1, PLD3, ARHGDIA, STK38L, AGL, CACYBP, UBR4, RIC8A, ALDH4A1, EIF2AK2, TRIM2, PRMT5, ATP5MG, ALDH16A1, PAM16, STXBP3, HMOX2, XPO7, NDRG2, SNX4, MACROD1, TOMM34, PFN1, DNAJB2, RELCH, G6PD, DOCK5, PGD, VPS8, HGS, SCRIB, GPX1, TOMM40L, GDI2, CST3, PRKDC, WASHC5, VAC14, LRRC40, SNX1, ACO2, CRYZ, CRYM, PDXK, STOM, TMEM245, AK1, SNTA1, RRBP1, DCX, TPM4, CSE1L, AIP, TACC1, FTH1, SHTN1, KIAA1549, SAR1A, PGM2L1, SBF2, CAD, NPTX1, FKBP15, ANXA7, USO1, C2CD5, COQ10B, PREX1, MAPK3, KIF20B, SLC25A31, LIMCH1, ARCN1, TALDO1, ECI2, SNX12, PDIA3, TKT, ABCF3, RAP1GAP, HIGD1A, GRHPR, TMEM256, SIRT2, WNK1, FDPS, PTPN23, VCPIP1, CNDP2, IQGAP1, WDR91, PRKCA, PRODH, SEC13, ALDH7A1, RASAL1, STK32C, SH3GL3, NAP1L4, PCMT1, CAMKK1, SLK, NME3, RAB18, PEX11B, COG3, EPPK1, PLPBP, TBC1D17, ROCK1, AMER2, NINJ2, SH3PXD2A, APPL1, SYNM, PTK2, AKR1C1, PEA15, KBTBD11, CAPG, ANXA5, ABCD1, LAP3, PIP5K1C, CBR3, PLXNA3, SKIC3, NRAS, PSMD11, AK5, ACYP2, AKR1A1, HSPA6, PMVK, PDCD6IP, ACSL4, TNPO1, NDUFA5, ATP8A2, OXR1, STAT1, AP1G1, VGF, TXNL1, TLN1, C1QBP, CMC1, GSTK1, DUSP3, RTN4RL2, DDRGK1, ACKR1, UGP2, PARP1, SLIRP, COPG1, USP15, SEC23A, MARCKSL1, HARS2, SACS, EIF4A2, MPP7, MADD, PTK2B, EHD1, SGSM1, SCIN, SNX9, ALDH2, AASDHPPT, SNTB2, AKR1C2, CAMKK2, PYGM, PDIA6, ATL1, FN3K, TIMM50, IARS1, NDRG1, AP3D1, CD59, REPS2, FIS1, APOL2, EPB42, PACSIN2, ANXA6, FGG, CCDC124, GSTM2, SLC4A1, ATIC, RALGAPA1, PDK3, C2orf72, PPP1R7, AK3, APOD, PGK1, ANXA11, POR, GSTO1, GNL1, HAPLN2, DYNLRB1, MRAS, MYO1F, IRGQ, SRI, STIP1, TBCD, AP1M1, PIN1, STRAP, ETFB, UQCRB, AKR7A2, PRDX6, ACAA1, LMNB2, FAM171A1, CYRIB, PDE8A, ARFGEF2, HSDL1, RPSA, IMPA1, TAGLN2, CA2, MVP, GOT2, SNX3, PCCA, CRKL, SCD5, XPO1, VAT1, CAP2, SVIP
Column: pone.0046683.s003.xlsx-Protein_only_found_in_human_PSD-Appr_Gene
Caption: PSD proteins found in the postsynaptic density of only one of the two species (**Table S3**)  PSD Proteins Identified Only in One Species. Proteins only found in human or mouse are shown in separate sheets. For each protein several identification (ID) numbers from biological databases are given.(XLSX)  Click here for additional data file

Genes (438): FIS1, GPSM1, DOCK2, EEA1, MARCKSL1, CCDC93, NT5C1B, COG3, CD59, FKBP4, KIF21A, PGM2L1, FH, STK38L, MACROD1, AASDHPPT, EPPK1, CMPK1, LONP1, GSTO1, TNPO1, ANXA11, CST3, PDXP, ALDH7A1, MAPRE1, PSMD11, PARP1, EIF2AK2, NDRG1, HSPA6, RAP2C, CNDP2, SLK, UBL4A, SNX6, RELCH, AMER2, SH3GL3, PRKCA, IRGQ, VCPIP1, C2orf72, CAP2, AP1G1, CDK5RAP3, TCP11L1, DECR2, HTT, HGS, VPS51, VPS8, ALDH6A1, COPG1, ACOT7, NDUFA12, PTPN23, AKAP12, HIGD1A, WDR91, ARCN1, RIC8A, TSC2, CAMKK1, FLNA, NPTX1, TBC1D17, LRSAM1, TXNL1, SKIC2, SBF2, GLOD4, SHTN1, AQP1, PRKDC, TSC22D4, STK39, NAP1L4, HSP90B1, SNX2, TAGLN2, USO1, PDE1A, CPNE6, WASHC5, SEC13, BAG6, PPP2R5D, CRYM, EIF3C, QDPR, CYBRD1, GSTK1, SLC25A31, IMPA1, ATIC, ARRB1, LMNB2, SGSM1, PPIL1, PREX1, IPO7, AP3B1, STK32C, PAM16, C2CD5, SEC31A, C1QC, TBCD, PLCG1, PDCD6IP, TMEM245, PLXNA2, ARHGDIA, RALGAPA1, HSDL1, AK5, OXR1, APPL1, STXBP3, STIP1, PLPBP, EPB41, DARS1, DNAJB2, AHCY, VCL, PRDX6, PLCD1, PCMT1, ANXA6, TBCB, AKR1C2, ANXA2, MARS1, SKIC3, RAB3GAP1, GNL1, MPO, ACAA1, PTK2B, PHYHIP, STRAP, NCKAP1L, ACOT13, ACTB, CHL1, ETFB, ACACA, IDH2, KIAA1549, TUBG1, SESTD1, UBE2M, ACYP2, CA1, PTK2, PLEKHA1, GUK1, KANK2, PIP5K1C, VPS53, EDARADD, SCD5, GPX1, DYNLRB2, DYNLRB1, HAPLN2, KBTBD11, AARS1, PEA15, SNTB1, LRRC40, MTSS2, EIF4A2, HIBCH, G6PD, PDIA6, CD9, COASY, PADI2, EHD1, CA2, TKT, PCDH1, TMEM256, GRHPR, ARHGAP35, PBXIP1, SGCD, HARS2, PMVK, FASN, FGG, XPO7, CYRIB, VTA1, B3GAT3, CAPN1, DCAKD, LRRC47, BAG3, CPT1A, CCDC22, FGB, CAND2, KIAA0513, CAD, APOL2, HECW1, DOCK5, DUSP3, CRYAB, SH3PXD2A, MYO1E, DCX, SEC23A, ESYT1, GAPVD1, SNX5, ACSL4, SYNM, SLC4A1, PYGM, ACO2, GSTP1, WASHC4, SNX1, ARHGEF7, ACP1, UBXN6, LAP3, UQCRB, CDC42EP4, AP1M1, EPB42, AIP, VAC14, ABCF3, OLA1, FN3K, ARHGAP1, POR, EIF2S1, DBT, LGALS8, WNK1, PFN1, ANXA7, SNX3, SEC14L2, COQ10B, CSRP1, RASAL1, INF2, NINJ2, UBE4A, SAR1A, SNX4, AK3, TALDO1, PACSIN2, ATL2, TOMM34, RRBP1, TMEM126A, AK1, ALDH4A1, MVP, SRI, UBE3C, NSFL1C, OXCT1, RAB18, C3, USP9X, THEM6, ALDH1L1, ANXA1, PARK7, GSTM2, PDE8A, PDK3, STX4, SCRIB, IARS1, FAM171A1, MAP2K2, PKN1, XPO1, FRYL, NDRG2, MPP7, PCCA, TLN1, ROCK1, AKR1A1, HSPB8, ATL1, MRAS, PRKCB, CAMKK2, PRKRA, KIF20B, GSTM3, AKR7A2, RTN4RL2, RAB5B, SNTA1, LCP1, ACKR1, VAT1, WDR1, PRMT5, LIPE, NME3, ESYT2, SLIRP, NRAS, HSPB1, AGL, SH3GLB2, ECI2, REPS2, DDRGK1, ANXA5, RAB13, ALDH5A1, PITPNA, C1QBP, TUBG2, AHSA1, CBR3, MAPRE2, FGF2, TPM4, VGF, SNX12, PEBP1, CAPG, AKR1C1, NUDCD2, SNTB2, CRAT, SCIN, CRKL, FKBP15, RAB4B, CYRIA, MADD, USP14, SNX9, PLXNA3, FAM241B, PYGB, RAB21, FABP7, NDUFA5, ANKRD24, PIN1, PDIA3, NPEPPS, MYO1F, FABP3, TACC1, PRODH, PGK1, LIMA1, CRYZ, HSDL2, TRIM2, STAT1, LIMCH1, STOM, AHNAK, TARS3, BLVRB, ATP8A2, USP15, MAPK3, GDI2, DSP, NHERF2, TNC, TOMM40L, PLD3, FDPS, NDUFB7, SIRT2, RANGAP1, UBR4, DGLUCY, ATP5MG, SVIP, CCDC124, SHMT2, ALDH16A1, ATXN10, SCRN1, PLGRKT, CYB5R1, RIN1, EPX, PGD, CMC1, SARS1, APOD, RAP1GAP, ANKFY1, PPP1R7, GGA3, TIMM50, CSE1L, PEX11B, SACS, ARFGEF2, TBK1, TPP1, HMOX2, GOT1, PLCD3, SLC25A6, ABCD1, RPSA, PC, PDXK, VPS4A, LRPPRC, UGP2, HSPA1B, FTH1, TFAM, ALDH2, GOT2, HADH, IQGAP1, CACYBP, AP3D1
Column: pone.0046683.s003.xlsx-Protein_only_found_in_human_PSD-HGNC_ID

Genes (427): SH3PXD2A, TLN1, SIRT2, FIS1, ARHGAP1, CRYAB, ANKFY1, CAPG, HAPLN2, NDRG1, COQ10B, KBTBD11, ANXA11, NME3, AK1, PRMT5, COPG1, SCIN, LIMCH1, STOM, UBE2M, AKAP12, TSC22D4, FGF2, RAB3GAP1, NT5C1B, DOCK5, PARP1, WASHC5, NHERF2, MAPRE1, ETFB, PHYHIP, PTPN23, ANXA7, B3GAT3, USP14, LRPPRC, C1QC, RAP1GAP, PPIL1, PLXNA2, TNC, HGS, GRHPR, IARS1, TUBG1, WASHC4, XPO7, CNDP2, LIMA1, TPM4, KIF21A, PARK7, AKR1A1, APPL1, INF2, SLC25A6, CCDC22, ACAA1, PCCA, VPS4A, KIF20B, CAMKK2, DCAKD, NDUFA5, PDK3, FGG, NUDCD2, FKBP4, EPB41, TAGLN2, ACTB, THEM6, MADD, CST1, UBL4A, PIP5K1C, HMOX2, SESTD1, SCRIB, LONP1, RAP2C, DDRGK1, STRAP, OXCT1, AKR1C2, TFAM, NINJ2, TALDO1, LRSAM1, UBR4, SHTN1, CRYM, SNX3, TKT, FABP7, PCDH1, PRDX6, TPP1, HSDL2, IRGQ, C1QBP, EIF2AK2, CAPN1, AP3D1, NDRG2, PPP2R5D, ACYP2, MVP, RELCH, PDE8A, RRBP1, SLK, MINDY4, ATL2, ALDH4A1, PGM2L1, SGSM1, ACOT13, LIPE, AGL, SKIC3, CPT1A, TBK1, CAND2, CACYBP, ANKRD24, STAT1, GOT1, TBCB, ALDH7A1, GPSM1, ANXA1, ALDH1L1, SCD5, VTA1, USP9X, DSP, CAP2, FASN, DNAJB2, STK32C, LGALS8, SHMT2, SVIP, C2CD5, ESYT2, AMER2, PLEKHA1, CRAT, VCL, NRAS, SARS1, PTK2B, NAP1L4, SRI, SEC14L2, FGB, WDR91, DYNLRB1, ARFGEF2, MYO1E, HADH, VCPIP1, SEC31A, PGD, ANXA2, PRKRA, SH3GL3, ACO2, PYGB, SNTB2, EIF2S1, TACC1, FLNA, UGP2, UBXN6, PLCD1, CMPK1, PSMD11, RAB5B, AASDHPPT, TBCD, BAG6, UBE3C, CBR3, C3, CHL1, EPX, TNPO1, AP3B1, TXNL1, SKIC2, DOCK2, STXBP3, SNTA1, SCRN1, MACROD1, PFN1, SH3GLB2, ATP5MG, FDPS, PGK1, PITPNA, TMEM256, CCDC124, PDCD6IP, FN3K, CYRIA, FH, CCDC93, LRRC47, PLPBP, CDC42EP4, CSRP1, AIP, ALDH5A1, PREX1, ALDH16A1, CSE1L, APOD, MAP2K2, PADI2, RAB21, TRIM2, PRKCB, REPS2, NSFL1C, GSTM2, SNTB1, SLC4A1, CAD, GDI2, ALDH2, ACSL4, PMVK, AP1M1, MARCKSL1, PACSIN2, IDH2, PLCG1, TM2D3, PLXNA3, COG3, SNX1, MYO1F, CRYZ, CYB5R1, NDUFB7, IPO7, PLGRKT, AK3, DARS1, ATP8A2, EPB42, ECI2, FABP3, LCP1, VPS8, NPEPPS, QDPR, G6PD, STIP1, OXR1, GUK1, PKN1, MAPK3, TCP11L1, MRAS, FRYL, DBT, COASY, EEA1, WDR1, ATL1, SNX12, TSC2, SH3BP1, RASAL1, SNX2, POR, PDIA3, KIAA1549, IQGAP1, CYBRD1, FKBP15, MPO, TMEM126A, PAM16, LAP3, STK39, ACKR1, ALDH6A1, CRKL, XPO1, GSTM3, ANXA5, SACS, ATXN10, PEX11B, ROCK1, C2orf72, HIBCH, SAR1A, LMNB2, DGLUCY, STK38L, RAB13, SBF2, RAB18, SLC25A31, ACP1, PPP1R7, RIN1, PCMT1, CD9, CDK5RAP3, ATIC, ARHGEF7, RALGAPA1, CAMKK1, USP15, VPS53, SNX4, PLD3, KANK2, GGA3, PYGM, VAC14, AK5, ESYT1, HTT, TOMM40L, KIAA0513, ANXA6, PDXK, CA2, HIGD1A, PLCD3, NDUFA12, RIC8A, AHCY, CPNE6, HSPB1, VGF, RPSA, SLIRP, TUBG2, TOMM34, MPP7, CA1, TBC1D17, PC, LRRC40, HARS2, HSPA1B, UBE4A, OLA1, DYNLRB2, NCKAP1L, RANGAP1, IMPA1, EHD1, NPTX1, HECW1, HSDL1, PTK2, CYRIB, SEC23A, TMEM245, PBXIP1, PDE1A, DCX, GSTK1, BAG3, GSTO1, ABCF3, TIMM50, EDARADD, SNX6, AHSA1, PEA15, USO1, MARS1, AKR7A2, GAPVD1, PDIA6, SEC13, APOL4, UQCRB, AKR1C1, SGCD, DUSP3, PRODH, PEBP1, WNK1, VAT1, STX4, MAPRE2, HSPB8, SNX9, VPS51, ARRB1, RTN4RL2, RAB4B, CMC1, PRKCA, CD59, GLOD4, PIN1, ARCN1, BLVRB, FAM241B, FTH1, GOT2, MTSS2, NME4, ARHGAP35, AARS1, EIF4A2, SNX5, GNL1, FAM171A1, GSTP1, AHNAK, HSPA6
Column: pone.0046683.s003.xlsx-Protein_only_found_in_human_PSD-Ensembl

Genes (521): PABPC3, ARFGAP3, TRIM46, RPS6, GPRIN3, GAS2L1, ADGRL2, HNRNPA2B1, RMC1, CARMIL1, RPL5, ARHGAP33, PRKG2, VTI1B, WDR20, PLXNC1, DCUN1D3, KCNB1, SYT3, ACAP2, EPN2, DPP10, NLGN3, CHMP1B, CDK12, ITM2B, CEP170, RPS10, ASAP1, EMC8, SLC4A7, ITM2C, SLAIN2, LRRC8C, CNTN6, HEPACAM, MPP3, RPS4X, ADAM11, RIMS2, RGS12, FAM171B, ARHGEF9, RPL23, ROBO2, ELMO1, GRIP1, PCDHGC5, CDH11, EPS8, BRINP1, SERBP1, NYAP1, LRRTM1, CAPRIN1, ELAVL4, TMED10, NECAP1, PLD2, ANKRD34B, LRFN1, GUCY1B1, MLIP, YTHDC2, LZTS2, CACNG8, SPATA2L, NDEL1, PDE8B, IDH3G, H1-5, HYCC2, PRMT8, FNBP1L, CYB5R3, TPGS1, IDH3B, ARPC5L, RYR3, H1-0, TRIM32, JAKMIP1, OLFM2, PCDH10, CELF2, JPH3, PURG, UBASH3B, RDH14, OLFM3, RPL10, INPP5A, RAB11FIP2, ARC, PTN, JPH4, SMC1A, PEX2, CISD3, TMX2, DMD, ARL8A, LGI3, TAMM41, CCDC47, FAM120A, PPM1H, MCCC1, MLC1, ABCD2, RGS8, EMD, ASTN1, LPCAT4, PA2G4, NHSL2, PEX12, LNPK, SMPD3, HOMER3, PDE4B, HABP4, EIF2A, IPO4, LARP1, RASA4, GRIP2, NGEF, NDUFA8, ITPR3, DZANK1, LRRFIP1, RP2, PITPNM2, BDH1, LZTS1, TRAF3, ELAVL3, SEPTIN1, DOCK7, ADGRB3, VPS9D1, GUCY1A2, GRK6, HNRNPA0, SNAP47, CLIP1, ADCY5, HCN1, EIF4A3, RPS9, TMEM132B, SFPQ, PICALM, BCAS3, MICAL3, GABRA3, TUBB, GNAL, MAP9, PRRT2, TMEM63B, NRXN2, MGLL, H1-4, CDK5R1, RPS28, RAPGEF6, PLA2G4E, DAPK1, DHX15, GALNT17, JAKMIP2, SLC6A1, DHX29, PANX2, CSPG5, MAP7D2, QKI, GABRB2, TIMM44, RPL26, AGO1, SARM1, GFRA2, NUMB, NBEA, AIFM1, PRKAR1B, NRGN, EMC10, ADGRB2, IGSF9B, GPC4, CACNA1B, BRSK2, DHRS4, STX16, ACADVL, RPL35A, RAB3B, SYT2, S1PR1, FBXO6, ITPKA, ZDHHC8, ENAH, ADGRV1, KCNMA1, GABRA2, STRN, ALYREF, ELAVL1, MATN4, BAALC, RPS20, ABCC8, FRRS1L, NHSL3, KCNA1, MLEC, TMCO1, MAGI3, NAV1, ZNF365, SDHB, RGS20, GAPDHS, CACNG2, MTX3, STX6, FRS2, EPS15, TENM4, JCAD, NCLN, ELFN1, RPLP2, CCDC88A, C2CD2L, PAM, SH3KBP1, H1-2, FRMPD3, SLC4A10, EIF4G3, DNAJB12, GAD1, GABRB3, SEC61B, RPS2, AGO2, RPS23, HAX1, COBL, KCNIP2, VAMP1, H1-3, SEMA7A, RPL34, C1QTNF4, ARL8B, RPL19, MAP1S, USP31, CDC50A, PYCR2, FAM171A2, CACNA1E, RGS7BP, KCNA2, OPA3, VANGL2, PTPRT, KHDRBS1, RPS15, GRM3, NONO, OCIAD2, REEP2, CCDC92, STRN3, RPL28, PPP2R5B, MLF2, ZC2HC1A, THY1, GCN1, CMTM4, TRAPPC14, VPS41, PCDHA4, FAM120C, IL1RAPL1, UNC13B, ASIC1, VPS13A, CACNA2D3, ARF6, PSMD7, GABRB1, MAST3, C1orf21, PACSIN3, KIDINS220, LRRTM4, CCSAP, PREB, KRIT1, NSMF, ALPL, PCDHA11, RAP2B, PAK5, DAGLA, KIF17, NDUFB3, PPP1R1B, TIMM29, MARK4, PRRC2C, SNAP23, CHMP2A, ATP6V1B1, HAPLN4, MTFR1L, ATP9A, KCTD12, CHTF8, CTTNBP2, TMEM214, ARMC10, CDIPT, DDX5, CTTN, ARVCF, CDK17, GTPBP1, BLOC1S2, YTHDF2, RPL27A, CLCN6, B3GALT6, TBC1D10B, TMEM35A, MYEF2, HP1BP3, MCU, ITPR1, TDRKH, PPL, KCND2, SST, PLEKHA7, RBM14, RPL27, ARHGAP32, TUSC3, RGS19, INPP4A, NF1, ZFPL1, SPEG, HDAC11, RALGAPB, HSD17B8, CYTH1, CADM4, DGKZ, PITPNM1, CLSTN1, CACNA1A, SIPA1L2, RNF11, ACSL1, POMGNT2, FXR1, EEPD1, ARPC1A, THSD7A, CNTN3, FECH, SLC7A11, CYB5B, AMOT, PEX3, MAL2, KCNAB3, DGKE, MAP7, ABHD12, GNB3, RPL21, PEX5, TBL2, ASTN2, MTMR1, RPL32, ITPR2, WIPF3, BRI3BP, RTN4R, NWD2, ATP6AP1, NOS1, NAT14, SHFL, RGS9, KIAA0930, ATP6AP2, HAPLN3, BRK1, NECAB2, VTI1A, SPHKAP, PEX14, LRRTM3, ADGRA1, NDUFA6, TIMM13, MDGA2, RIMS4, NT5DC3, AKAP5, EMC3, UNC13C, DNAJB5, KCNAB1, APOO, GPM6A, DHX57, MICU3, CYP46A1, SKP1, NDUFB11, KCNIP4, KCNA3, CACNG3, FMR1, CHMP6, SCN2B, PEX10, BCL2L13, YTHDF3, MAP4K3, AKAP1, LSM11, EPDR1, IGLON5, RAP2A, PLCL2, TAMALIN, HCN2, RPL31, NTNG2, CAMSAP1, TMEM109, GPM6B, PRICKLE1, LYSMD1, FUT8, ATP6V1F, CDK16, CSNK1A1, FAM131B, YKT6, DDN, HRAS, DACT3, TP53I11, CHRM1, ALG2, CNKSR2, TOM1, WNK2, PPP2R5E, PYM1, CYC1, FRY, ABHD6, RPS24, RASA3, ACTG1, PCDH7, RRAS2, SEC61A2, PAG1, WWP1, EEF1B2, ATXN2, DHRS7B, RPL29, DGKI, SSR3, SYT11, TMEM121B, PPP1R12B, SORCS2, YTHDF1, CMAS, PRRC2A, TMEM163, MAP4K4, SHISA6, PDE1B, G3BP2, RPL11, RPL17, CLMN, PAK6, UBE3B, MIB2, SCN2A, TRPV2, FAU, ILDR2, ACAD8, LRRTM2, MARK3, SYBU, PRICKLE2
Column: pone.0046683.s003.xlsx-Protein_only_found_in_mouse_PSD-HGNC_ID

Genes (501): PURG, MAP7, B3GALT6, LRRC8C, USP31, SEC61A2, OLFM3, RAPGEF6, BRINP1, S1PR1, GRIP2, NRGN, NTNG2, DNAJB12, CLIP1, PPL, ZC2HC1A, RPS15, ITPKA, PA2G4, PCDH10, ITM2C, ATP6AP1, ARL8A, PRKAR1B, CARMIL1, CDK12, MAP7D2, CACNA1A, TBC1D10B, GUCY1A2, SEC61B, RPL5, SKP1, NECAB2, RPL31, FUT8, ITPR1, OPA3, YTHDC2, ARHGAP33, ATP6V1F, LRRFIP1, UNC13B, NGEF, MTX3, KCND2, KCNAB3, INPP4A, TOM1, PALM2AKAP2, PITPNM2, PRRT2, CCDC88A, JCAD, RPS9, MAL2, HABP4, DNAJB5, VPS9D1, SYT11, PPP2R5E, CDK5R1, MLEC, UBE3B, CTTNBP2, EMC3, TIMM13, MGLL, CHRM1, TENM4, TAMALIN, BLOC1S2, HAX1, ZDHHC8, SDHB, DHRS7B, LARP1, PLXNC1, PLPPR2, NLGN3, ABHD6, RPL28, AGO1, MYEF2, PAG1, OLFM2, MCU, DGKZ, STRN3, RTN4R, PEX12, G3BP2, CDC50A, FBXO6, RALGAPB, GABRA3, RPS20, MAGI3, GAPDHS, GAD1, ANKRD34B, CACNG3, TMEM35A, C1QTNF4, CNTN6, IDH3G, RAP2B, YTHDF3, PPM1H, RMC1, CELF2, WIPF3, SPEG, SH3KBP1, TUSC3, CACNA1B, KCNIP2, ENAH, UNC13C, ELAVL3, PPP2R5B, NHSL3, ACTG1, EMD, MPP3, BDH1, BAALC, ITPR2, EEF1B2, SPHKAP, EEPD1, ADGRB2, DGKE, RIMS2, SPATA2L, JPH3, HOMER3, TBL2, NDEL1, WDR20, ZFPL1, CADM4, THY1, RRAS2, EPS15, SERBP1, PAM, C1orf21, SFPQ, TDRKH, PEX5, BCL2L13, SYBU, TMEM121B, CACNG2, SEMA7A, ADGRB3, ARPC5L, MTMR1, MARK3, IGLON5, PDE4B, RAB3B, WWP1, PRICKLE1, NAT14, PRKG2, ACAP2, ELMO1, ARF6, MCCC1, CLSTN1, LRRTM3, ARC, RPS24, EPDR1, KCNA1, H1-0, DHX29, FAM171B, SNAP47, FNBP1L, H1-3, SLC4A10, EIF4G3, GALNT17, TMCO1, PAK5, MAP9, RPL10, PLD2, SARM1, REEP2, RPL19, HEPACAM, GPM6B, NYAP1, SORCS2, THSD7A, NUMB, H1-4, PRRC2A, GPC4, CDK17, NECAP1, CYC1, PREB, SST, PACSIN3, ACSL1, EPN2, DOCK7, OCIAD2, SLC6A1, TP53I11, CNTN3, ABHD12, YTHDF2, PSMD7, NONO, BCAS3, ADGRL2, GRK6, TRAF3, SYT2, ARL8B, JPH4, TRIM46, DAPK1, CAMSAP1, RPS23, STRN, ASTN2, RIMS4, PRMT8, PICALM, ALPL, PTPRT, CLCN6, SSR3, GFRA2, ATP6AP2, LZTS1, GPRIN3, RPL34, LGI3, LRFN1, LYSMD1, KCNIP4, YTHDF1, CDIPT, VTI1A, ARVCF, KIF17, CMAS, FAU, PEAK1, STX16, ADGRA1, TRPV2, TMX2, RASA3, ADGRV1, FRS2, WNK2, PPP1R1B, BRI3BP, FMR1, TMEM132B, PABPC3, GPM6A, KCNAB1, ATP6V1B1, KCNA3, DAGLA, MARK4, LSM11, NRXN2, PPP1R12B, ALG2, RPL32, SLC4A7, CHMP6, VPS41, RPS6, CACNG8, DDN, RPL27, QKI, ADAM11, ATP9A, GABRB2, TRAPPC14, CMTM4, DPP10, NT5DC3, C2CD2L, PCDHA6, ACAD8, ABCC8, EIF4A3, FRY, SHFL, ITPR3, ADCY5, FECH, KRIT1, PLA2G4E, PDE1B, YKT6, DDX5, LNPK, IL1RAPL1, VTI1B, RAP2A, CYB5B, TMEM214, H1-2, TMEM163, PYCR2, CACNA2D3, HCN1, HSD17B8, GABRB1, PDE8B, CHTF8, KHDRBS1, PEX2, POMGNT2, PCDHGA2, PEX14, ROBO2, NHSL2, CCDC47, CSPG5, GCN1, TPGS1, EIF2A, AKAP5, TIMM44, TAMM41, ILDR2, HAPLN3, CTTN, KCNA2, UBASH3B, AKAP1, NOS1, MIB2, RNF11, DHX15, AIFM1, FAM120A, SCN2B, TMED10, BRSK2, LRRTM1, NSMF, VANGL2, HCN2, FAM120C, CHMP2A, SLAIN2, EMC8, KCTD12, LPCAT4, SYT3, CDK16, HP1BP3, NDUFB3, MAP4K4, JAKMIP1, DGKI, ARHGAP32, AGO2, AMOT, COBL, ACADVL, GABRB3, RYR3, CLMN, EPS8, INPP5A, KCNB1, CEP170, MLC1, HDAC11, GNAL, RPL29, TRIM32, RAB11FIP2, VAMP1, CNKSR2, NCLN, TMEM63B, FRMPD3, MLIP, PLCL2, ELAVL4, PRRC2C, ASTN1, ATXN2, RPL11, GUCY1B1, MAP4K3, DMD, DHRS4L2, KIDINS220, CACNA1E, PEX3, LRRTM4, SIPA1L2, ITM2B, PYM1, PRICKLE2, CCSAP, SMPD3, CYP46A1, GAS2L1, RGS19, CDH11, DZANK1, RGS20, PTN, MAST3, NAV1, PLPPR3, NDUFB11, HRAS, NDUFA6, SNAP23, TUBB, RPL35A, CSNK1A1, DACT3, RPLP2, MAP1S, ARHGEF9, ABCD2, FAM171A2, GNB3, RPS2, ELAVL1, IDH3B, SEPTIN1, NBEA, MTFR1L, ZNF365, FXR1, RGS8, RPL21, PITPNM1, MLF2, CCDC92, PLEKHA7, CYTH1, GRM3, IGSF9B, TIMM29, PCDH7, STX6, PEX10, HNRNPA2B1, EMC10, LRRTM2, ASAP1, LZTS2, SLC7A11, CAPRIN1, CYB5R3, SHISA6, IPO4, VPS13A, NDUFA8, SMC1A, SCN2A, DHX57, PANX2, DCUN1D3, GRIP1, GABRA2, RGS7BP, HNRNPA0, JAKMIP2, HYCC2, KIAA0930, HAPLN4, MICU3, ASIC1, RPL26, FAM131B, RP2, RGS9, MATN4, APOO, KCNMA1, TMEM109, RGS12, H1-5, GTPBP1
Column: pone.0046683.s003.xlsx-Protein_only_found_in_mouse_PSD-Ensembl_h

Genes (823): ATAD1, SHANK2, WASF2, PRDX1, SEPTIN4, SYNPO, DYNLL2, HDLBP, GPD2, EEF1A1, PABPC1, GDAP1, DYNLRB1, AP2S1, OLFM3, NOMO1, DLGAP4, CISD1, CHMP1A, UCHL1, ATP6V1H, MTCH1, BIN1, CLASP1, SLC27A1, YES1, SYNCRIP, RPS25, ARHGAP21, DAAM1, RPS17, ADD2, CAMKV, SLC2A1, PPFIA2, DOCK1, RPL7, RALGAPB, ATAD3A, GSK3B, PHGDH, NT5E, GNG3, CYTH3, CCNY, MINK1, IGSF21, L1CAM, APOE, DLG4, VDAC2, EXOC3, SYT1, RPS14, CACNB3, PKM, NME1, ELMO2, STXBP1, CASKIN1, ARHGAP33, TUBA1A, NRCAM, DYNC1I1, DLG3, POMGNT2, RPL30, KIF1A, SEPTIN10, ATP13A1, COXFA4, DOCK10, ABI2, CYFIP2, MYL6, PALM, ENAH, EPHA4, SH3GL2, PPP1CA, VPS16, DOCK4, ACTR3, DNAJA2, NRN1, SCAI, RPS18, AGK, GNB2, TAGLN3, DYNC1LI2, RPL7A, RPL11, ATP2A2, MYL12B, UNC13A, SPTBN2, CLTB, ABHD16A, ACLY, DNAJC13, RAB3A, SLC25A3, LRP1, PPP1R21, NIPSNAP1, GLG1, LIN7A, ROCK2, SHANK3, MDH2, PCLO, UQCRFS1, SDCBP, RAC1, PACS1, RPS11, ARF5, VPS45, KLC1, ERLIN2, CALM3, MARK2, RPL4, TMOD2, PPP2R1A, OLFM1, RAB7A, CHCHD3, MAL2, LAMTOR1, PDE2A, ELFN2, MAPT, ADD1, CLASP2, SFXN5, CADPS, CTNNA1, SYN2, GRIA1, LMTK3, FBXO41, PSMD11, TAOK2, CACNA1A, LMTK2, TLN2, RAB1A, PSMD2, STX16, NTM, RDX, DNM1L, ABLIM1, BAG5, CDC42BPB, BRSK1, DPYSL3, DAAM2, CYRIB, HSPA1B, NDUFS1, KIF3A, PTPRZ1, HSPA4L, RHOA, PLP1, BCR, GNAI1, DIP2B, DPYSL2, CALM1, ABCD3, MAP6, DTNA, SYP, SYNGAP1, AP3M2, MYH10, CTNND1, PFKP, MAPK8IP3, DCLK1, ALDOA, ATP6V0D1, CAND1, RPL6, RPL10A, VDAC1, LMO7, PRDX5, SRPRA, GABBR2, AP3S2, ATP1A3, FKBP1B, MAP4, ATP1B2, GLS, UBC, CNTN1, SHISA7, CCT5, PTN, ABI1, NCAN, VIM, RIMBP2, ATP6V0A1, SLC25A12, MBP, KALRN, RAB3C, EXOC8, CAMK2G, PI4KA, RAP1GDS1, PPP2R5E, SYN3, ENO2, SEPTIN6, TAOK1, KCNQ2, BAIAP2, ARHGAP26, GNAS, CTBP1, RPH3A, NDUFA7, SACM1L, SRCIN1, VDAC3, EMC2, CORO1C, MYH9, SFN, WASF1, TUBB3, DCTN3, LRRC8A, VAPA, KTN1, PTPRS, SNX12, CRTAC1, DYNC1H1, CKAP5, RPS28, PRKCG, NAPB, EEF1D, ADD3, ACSL6, UFL1, PLEKHA6, EEF2, HK1, HADHA, GAPDH, SEPTIN3, CDC42, MYO18A, STX7, AP2A1, TRAPPC9, CS, EZR, RBX1, HSP90AB1, DNAJB1, PHLDB1, SUCLG1, SEPTIN11, PACSIN1, HSP90B1, NEFM, TPPP, TUBB2B, PCBP1, SLC1A3, FSCN1, MFF, EXOC6B, AP1S1, CCT6A, NFASC, OGDHL, CSNK2A1, EFR3B, MAP1LC3A, CCT8, SEPTIN8, DDX6, RASAL2, GLUL, RHOB, ADGRL1, MAGI2, ITSN1, SYT7, GRIN1, RPL13, UBA1, PLXNA1, PLLP, NEBL, GNA11, PPP1CC, NCKIPSD, RGS7, RPS3, SLC1A2, GDI1, EXOC5, NRXN3, VPS33A, NEFL, TMOD1, ERC2, GRIN2B, DCTN1, DDX3X, PRKAR2B, CALM2, BEGAIN, AP1B1, MOGS, RAPGEF4, SPTAN1, MAP1B, AP2M1, TUBB4B, OPA1, PPIA, GNAO1, STXBP5, DLGAP1, CIT, PHACTR1, LANCL2, RTN4RL2, TBC1D24, WASL, EXOC2, SPTB, NDEL1, CACNB4, ABCD2, SLC25A13, RPL8, FAM81A, RHOG, SLC25A11, YWHAZ, BTBD17, PRKAR1A, NDUFB8, EVL, DOCK9, EEF1G, MAG, MARK4, ADGRB1, HECW2, WDR47, NCAM2, IMMT, GRIA2, ACTR2, FLOT1, ACTN2, MPP1, AFDN, TRIO, LYN, PIP4K2A, ATP6V1F, ATP1A2, ACTN4, SLC8A2, HSPA8, CCT3, MYO1D, MAPRE3, MTHFD1, SRGAP3, CCT2, RPL24, PRKAR2A, PDHX, PPP1R9B, NPTX1, RPL19, CSNK1E, GNAZ, SYN1, MAP2, AARS1, FYN, EPB41L3, GIT1, EIF2S1, TNR, NLGN2, ERC1, CDH10, RAPGEF2, NHERF2, DLGAP3, OMG, TSG101, PRKRA, DNAJC11, NDUFA13, ANK2, CAPZA2, HSPH1, ANK1, EEF1A2, CDK5, MAP2K1, PDHA1, DBN1, ATP5F1B, FARSA, TRAP1, PHB1, RAB5A, CACNG2, TWF1, AUH, LRRC7, ABR, VSNL1, ATP6V1B2, SH3PXD2A, DDX1, UBE2N, SORBS1, NSF, HNRNPM, PPFIA4, CDH4, SRPRB, ARPC2, DOCK3, PGAM1, EPB41L2, NDUFS2, NNT, AP2A2, CNTNAP1, GOLGA7B, RPL23A, LY6H, CHMP4B, PAK1, UQCRC1, SPTBN4, HSPD1, PCBP2, CORO1A, TOM1L2, TJP1, RAPGEF6, SEPTIN7, ARPC4, ARHGAP39, TSC22D4, DLAT, ATP1A1, RAB6B, GRIN2A, SAMM50, DLG1, VAMP2, FARSB, SNX27, PPFIA3, DCTN2, TPM3, YARS1, CSNK1D, GLUD1, NEFH, GAP43, STX6, IGSF8, EIF4A2, KIAA1549L, PHB2, MYH14, HSPA9, GAS7, PSMC1, MTDH, GRIA4, DNAJC19, CKB, YWHAG, CACNA2D1, TUFM, VAPB, HSPA4, RAP1A, RPS27, MAOB, EPB41L1, CLTA, RPS8, GPRC5B, AHCYL1, GDAP1L1, SIPA1L1, HSPA2, GRK2, ATP6V1D, CDC42EP4, LIN7C, KLC2, LASP1, EHD3, DLGAP2, CAMK2D, COX5A, INA, PPP3CA, HSPA1A, HOMER1, RPS13, VCP, CTNND2, GFAP, CDH2, TOLLIP, ATP6V1A, FKBP8, ATP9A, PKP4, CLTC, KIF5C, NDUFS3, FARP1, SYNJ1, PLCB1, ARHGAP23, SLC4A4, RPL35, EXOC4, GNG2, TUBB2A, KIF5B, UQCRC2, DYNLL1, SEC22B, SUCLA2, YWHAH, CACNA2D2, CORO2B, AMPH, GRIA3, PFKM, SCRIB, FXR2, EXOC7, SNX1, ATP2B1, DCTN4, DNM1, HNRNPK, CNP, ICAM5, ATP6V1E1, PDHB, ARPC3, SFXN3, WASF3, SCFD1, MTCH2, MAP1A, CNTN2, FMNL2, PPP3CB, SLC12A2, CTNNA2, CAMK2B, CCT4, KCTD16, DNAJA1, BCAS1, AFG3L2, ATP5F1A, TOMM70, ACTN1, DHX30, NDUFS7, DLG2, MLEC, RRAS2, COX7A2L, CAPN5, SND1, LRRTM4, RPL38, ANK3, NAPG, WDR37, SEPTIN5, EPS15L1, RPS19, RUFY3, SV2A, VPS35, RASGRF2, DNM3, PLXNA4, ATP2B3, GNB4, PSMD14, PPFIA1, ARHGEF2, CHMP6, VCAN, NRXN1, VPS11, RIMS1, GABRA1, NCAM1, SEC23A, BCKDK, STX1A, MPP2, CCDC127, KCTD12, MYO6, DLST, HSP90AA1, OPCML, CAPZB, CACNB1, CKAP4, PYCR3, NCDN, MPRIP, OGT, MYO1C, NIPSNAP2, GFRA2, ACTR1A, LRRC47, ATP8A1, CCT7, RPS3A, ACSL3, AIFM3, OGDH, LETM1, RPN1, HSPA12A, SGIP1, PURA, CAP2, ATP1B1, LSAMP, STRN, ADGRL3, CAMK2A, NUMBL, HSD17B4, GABBR1, SLC25A22, MARK1, ATP6V1C1, VPS52, AGAP2, SPTBN1, NPM1, ACTR1B, ATP5F1D, SYNE1, MAPRE2, WDR7, HADHB, BRSK2, CFL1, PRPS1, CYFIP1, DPP6, NDUFV1, NPTN, LDHB, SBF1, HAPLN1, EXOC1, RPLP0, YWHAB, SPECC1, LRRC59, MDH1, ARF1, CACNA2D3, ARF3, KCNAB2, GLIPR2, RHOT1, CDKL5, KIF17, MSN, ANKS1B, TCP1, HOMER2, TUBA4A, KRAS, RAB14, WIPF2, YWHAE, MYO5A, SNAP91, NEGR1, LPCAT4, PIP4K2B, GJA1, HSPA5, ATP2B2, LGI3, SEPTIN9, EPB41, EPRS1, ENO1, CDH13, ARHGAP44, INPP5A, GNA13, BSN, AP2B1, PPP1R9A, EFHD2, DNAJB6, CNKSR2, STUB1, STX12, LINGO1, GNB1, NCKAP1, QKI, MLF2, ITSN2, STX1B, VPS39, IDH3A, ADAM23, REPS2, KPNB1, TRAPPC3, ACAT1, COX5B, AP3S1, SNAP25, DYNC1LI1, LGI1, FMN2, RPL12, LIMA1, GNAI2, CRMP1, GPR158, DMWD, NDUFB4, AP3B2, ATP6V1G2, DCLK2, RALA, CEP170B, CYLD, LRRC73, SLC25A5, ABLIM2, TJP2, SSR3, CLIP2, DNM2, SLC25A4, ACO2, CASK, PTPRD, CNTNAP2, TRIM3, SLC17A7, RPS15A, FLOT2, PRAF2, PFKL, RPL3, MAPK1, ENPP6, PPP1CB, DDOST, SLC12A5, YWHAQ, GPRIN1, ATP5PO, DYNC1I2, UBE2V2, KIF2A, RTCB, DMTN, TPI1, AAK1, IQSEC1, SEC24C, PDIA3, IQSEC2, GPHN, LANCL1, NAPA, CTNNB1, SORBS2, RAB1B, WDR48, ABLIM3, SRC, TOMM20
Column: pone.0046683.s002.xlsx-All-Appr_Gene_h; pone.0046683.s002.xlsx-PSD_complexes-Appr_Gene_h
Caption: measured for all replicates in both species were considered for the analysis (see methods, **Table S2**)  Human and Mouse PSD Proteins Abundance. Individual and average abundance values (iBAQ) for mouse and human PSD proteins are given. Data was normalized and log2 transformed. Normalization was achieved by dividing abundance data points by its species abundance average. Abundance fold difference was defined as the ratio of mouse to human average abundance values. To measure significant abundance differences between species a Student's t-test was used. Proteins significantly enriched in one species are shown in separate sheets. The abundance of proteins from the postsynaptic protein complexes shown in figure 1 are also shown in a separate sheet.(XLSX)  Click here for additional data file

Paper: PMC3465276 (part 1 of 6)
